Source: Rummagene, which extracts columns of genes from supplementary tables. Genes are given as human symbols even where the study used another organism, and not in the table's order.

Genes (6): CFI COX5A F2 F3 LIPH TTN
Column: 41598_2025_Article_11912.nxml-Table_4-Unnamed_0

Paper: PMC12297476
